Paper: PMC9243446
Source: Rummagene, which extracts columns of genes from supplementary tables. Genes are given as human symbols even where the study used another organism, and not in the table's order.

Column: DataSheet_1.docx-1-Gene_name
Caption: were analyzed using Image J software. The detail information of antibodies is listed in **Supplementary Table 1**  Click here for additional data file
Genes (5): CCL2, CCL4, GAPDH, SIRT2, TP53
